Paper: PMC11375198
Source: Rummagene, which extracts columns of genes from supplementary tables. Genes are given as human symbols even where the study used another organism, and not in the table's order.

Column: alm-44-6-576-supple.pdf-0-ABL1
Genes (7): EZH2 CBL MPL TET2 SH2B3 IDH2 PPM1D

Column: alm-44-6-576-supple.pdf-0-ANKRD26
Genes (7): PRPF8 IKZF1 MYD88 TP53 FLT3 SMC1A CBLB

Column: alm-44-6-576-supple.pdf-0-ASXL1
Genes (7): PTPN11 NF1 JAK2 GATA1 SMC3 CBLC U2AF1

Column: alm-44-6-576-supple.pdf-0-ATRX
Genes (7): NOTCH1 GATA2 RAD21 JAK3 CEBPA WT1 SRSF2

Column: alm-44-6-576-supple.pdf-0-BCOR
Genes (7): STAG1 RB1 CSF3R GNAS NPM1 ZRSR2 KDM6A

Column: alm-44-6-576-supple.pdf-0-BCORL1
Genes (6): NRAS RUNX1 GNB1 DDX41 KIT STAG2

Column: alm-44-6-576-supple.pdf-0-BRAF
Genes (6): STAG3 HRAS DNMT3A KMT2A SETBP1 PDGFRA

Column: alm-44-6-576-supple.pdf-0-CALR
Genes (6): STAT3 PHF6 KRAS IDH1 SF3B1 ETV6
